Paper: PMC10795321
Gene lists read by software from the paper's tables and supplementary files (Rummagene). Names were converted to human gene symbols, whatever the organism studied; row order is not kept.

Column: 12964_2023_1260_MOESM1_ESM.docx-0-Gene
Genes (55): BRIP1, ARAF, AMER1, BARD1, CDH1, AFF4, CDC73, CDK10, AXL, ADH1B, AR, BUB1B, APC, AKT3, CCND1, ATF1, ARID2, BRCA1, ATR, BIRC3, AIP, AKT1, ALDH2, BRAF, CBLB, BRD4, CDK12, CDK4, BLM, BAIAP2L1, ARID1A, AURKA, ALK, AURKB, AFF1, BTG2, ATM, BAP1, CCNE1, ASXL1, AKT2, CD74, BTK, ARID5B, CDK6, BRCA2, AXIN2, ATIC, BAK1, ATRX, BCL2, BMPR1A, CDK8, CDA, CBL

Column: 12964_2023_1260_MOESM1_ESM.docx-0-Gene_1
Genes (45): CYP2A6, DNMT3A, CDKN1B, EML4, DAXX, DUSP2, DDIT3, CSF1R, COL1A1, ERBB3, CEBPA, CLIP1, CEP57, DICER1, CLTC, CXCR4, EPHA3, CDKN1A, CHD4, CREB1, EPAS1, DHFR, EP300, DENND1A, DDR2, CHEK1, CHEK2, EPCAM, CRKL, CDKN2B, CYP19A1, CYLD, CTNNB1, EPHA2, CDKN1C, EGFR, CDKN2C, CTCF, CTLA4, CREBBP, CDKN2A, DCTN1, DPYD, ERBB4, EPS15

Column: 12964_2023_1260_MOESM1_ESM.docx-0-Gene_2
Genes (59): HNF1B, FANCD2, GSTP1, FANCA, GATA2, HGF, ERC1, ERCC5, GRIN2A, FANCC, EWSR1, GATA1, FGF19, ERCC3, FANCG, GSTM1, GATA6, FLT4, HNF1A, ERG, EZR, GRM3, ETV6, FGFR4, HDAC2, GNAQ, HIP1, ERCC4, HRAS, GNAS, CCNF, FGFR1, GOPC, GNA11, HLA-A, FANCE, FLCN, FLT3, GATA3, ERCC2, ERCC1, FEV, FGFR2, GATA4, ETV1, GOLGA5, ETV4, FGFR3, EXT2, FANCL, FH, FBXW7, FANCF, GSTT1, EXT1, ESR1, FLI1, FAT1, EZH2

Column: 12964_2023_1260_MOESM1_ESM.docx-0-Gene_3
Genes (57): MRE11, MEF2B, MED12, MGMT, AFDN, MLH3, MAX, IRF2, MAP2K4, MLLT1, IGF1R, JAK3, LHCGR, LRIG3, MAP3K1, IGF2, LMO1, MLLT10, JAK1, KRAS, INPP5D, KTN1, MLH1, IDH1, LYN, MITF, MEN1, INPP4B, MDM2, MDM4, MAP4K3, KDM5A, IKBKE, KIT, MPL, MCL1, JUN, JAK2, MET, KLLN, HSD3B1, IL7R, MLLT3, KDM6A, IDH2, KMT2A, KMT2B, MSH6, KLC1, MSH3, MSH2, KIF5B, LZTR1, MTHFR, KITLG, IKZF1, IKZF3

Column: 12964_2023_1260_MOESM1_ESM.docx-0-Gene_4
Genes (58): NFKBIA, PAK3, PRDM1, PDGFRA, MTOR, PALLD, PRKACA, PLK1, PIK3R1, NOTCH1, POT1, PKHD1, PIK3R2, PDGFRB, MYCN, POU5F1, NR4A3, PRKN, MYD88, MYCL, PIK3CA, NAT1, PBRM1, PARP2, NRAS, PALB2, MUTYH, PKD2, PMS2, PMS1, NPM1, NSD1, NOTCH2, NTRK1, PPP2R1A, PARP1, NCOA4, PRF1, PIK3C3, NKX2-1, NF2, POLE, PKD1, PDE11A, NQO1, POLD1, NBN, NF1, PCDH11Y, PRKAR1A, POLH, PDK1, MYC, PHOX2B, PGR, PLAG1, PAX5, PRKCI

Column: 12964_2023_1260_MOESM1_ESM.docx-0-Gene_5
Genes (60): RAC1, SPOP, SDHAF2, SDHC, RTEL1, RARA, RAD50, SDHD, PTPN11, SMO, SDHB, SBDS, STAT3, STK11, RICTOR, SOX2, PTCH1, QKI, SMAD2, SERP2, PRSS1, SMAD3, SDHA, SMAD7, SPRY4, RAD51D, RB1, RAF1, SLC7A8, SMARCB1, PTK2, PTEN, RECQL4, STMN1, RHOA, SEPTIN9, SLC34A2, RRM1, RAD51, RUNX1, SETBP1, SHOX, ROS1, SRC, RET, RNF43, SGK1, SF3B1, RAD51C, SMAD4, SRY, PTPRD, SH2D1A, SDC4, RPTOR, SETD2, STAG2, SLX4, SMARCA4, RNF146

Column: 12964_2023_1260_MOESM1_ESM.docx-0-Gene_6
Genes (48): ZNF2, ZNF703, TSC2, VEGFA, TACC3, TRIM27, XPA, TET2, STT3A, UGT1A1, VHL, TRIM24, TNFRSF19, TNFSF11, TUBB3, TYMS, CCN6, TACC1, WT1, TERT, YAP1, XRCC1, TGFBR2, TTF1, WRN, TOP1, TEK, TNFAIP3, TMEM127, TRIM33, TPM4, TMPRSS2, WAS, THADA, TEKT4, TSHR, ZNF217, TP53, TPM3, TNFRSF14, SUFU, STRN, TOP2A, ZNF444, TNFRSF11A, XPC, TFG, TSC1

Column: 12964_2023_1260_MOESM1_ESM.docx-1-Symbol
Genes (127): FAT1, TMEM127, PDE11A, SGK1, JAK1, RAF1, FGFR3, IGF1R, MAP2K4, CYP3A5, CYP2A6, WRN, CDKN1B, TPMT, TYMS, EPHA2, TUBB6, NFKBIA, SDHD, TET2, SETBP1, GRIN2A, HNF1A, MCL1, KEAP1, DUSP2, FLT4, STK11, PTK2, AKT1, DDR2, RUNX1, SLC34A2, RICTOR, JUN, FANCD2, PRKCI, KMT2B, TOP2A, NOTCH2, LHCGR, PTPN13, MTHFR, MAP2K2, NQO1, AKT2, PALB2, MLH1, UGT1A1, AR, SETD2, SDHC, CCNE1, ESR1, PIK3R2, TSC1, BUB1B, THADA, POLE, GSTP1, NKX2-1, TP53, PIK3CA, BRCA1, RAD51, SDHA, RB1, GNAS, SDHB, FGF19, AMER1, MRE11, ERCC1, EPHA3, HGF, KMT2A, PTCH1, MYC, NF1, DPYD, TSC2, RET, VHL, XRCC1, BTG2, CTNNB1, CYP2D6, SMAD4, PLK1, ERCC5, BRCA2, PRSS1, NTRK1, ASXL1, ARID2, FLT3, PALLD, IL7R, ALK, ERBB4, CADPS, MED12, TGFBR2, CBLB, CDA, JAK3, CYLD, PKHD1, ERCC2, CDKN2A, CREBBP, ROS1, ABCB1, CDK12, STAT3, DAXX, MSH2, SOS1, KDM5A, GNAQ, PKD1, RECQL4, LYN, EGFR, MTOR, PDGFRA, RPTOR
